Paper: PMC8518005
Source: Rummagene, which extracts columns of genes from supplementary tables. Genes are given as human symbols even where the study used another organism, and not in the table's order.

Column: jcav12p6814.nxml--Gene
Caption: for 5 mins was used for pre-denatured, 40 cycles for amplification (95 °C for **1**)  List of genes with their primer sequences used for real-time quantitative PCRβ-actinE-cadN-cadVimentinCyt-CPGC1αLDHAPKM2COX5BSLC9A1PFKMHK1G6PDH
Genes (7): COX5B H6PD HK1 LDHA PFKM PKM SLC9A1
